Gene lists read by software from the paper's tables and supplementary files (Rummagene). Names were converted to human gene symbols, whatever the organism studied; row order is not kept.

Genes (23): SLC71A2, MLF2, BACH2, EIF4G3, ZNF778, PTPRF, ARCN1, TMEM209, RSRC1, COPA, BOLA2, PALD1, CACUL1, SELL, RRP12, FOXN3, KRT5, SEC11A, COL1A2, QSER1, RAD23B, TGOLN2, KMT2E
Column: Table_1.xls-Test_vs_Ctrl-Unnamed_14; fgene-10-00860.nxml--Gene_Symbol
Caption: ( Table 2 ). The details of these differentially expressed exo-circRNAs are listed in **Supplementary Table 1**  Information on differentially expressed circRNAs  Click here for additional data file

Paper: PMC6777646
